Paper: PMC11251146
Source: Rummagene, which extracts columns of genes from supplementary tables. Genes are given as human symbols even where the study used another organism, and not in the table's order.

Column: 41467_2024_50291_MOESM6_ESM.xlsx-Table_S3-Supplementary_Data_3_Module_assignment_for_Type_I_and_II_CCGs
Genes (380): CENPU, SETD2, HEY1, ARHGEF26, LPP, RFC5, PGBD5, AGO3, ADGRV1, AURKA, RERE, MCM10, SCN5A, SEC31A, DYNC2I2, POLE, ATL2, LIG1, PATJ, OVGP1, CCNF, ARHGEF39, KIF14, CDC45, HELLS, KIF22, SRF, ARHGAP11A, XRCC2, CCDC57, SMYD4, PCCB, KNSTRN, NBEA, WDR27, SBF2, DOCK3, SGO2, TMEM184C, NCAPD2, MZT1, ZFX, METTL4, SCAMP3, TOP2A, IQGAP3, APBB2, CCAR1, ENAH, KIAA1328, RADIL, PKMYT1, ELF2, PPP1CC, GAS2L3, CDK12, PCNA, ORC1, CDCA3, TUSC3, PRIM2, EXO1, ARHGEF2, SMC6, MCM5, NCAPG2, LRRC41, KNTC1, ANKRD11, DSN1, MCF2L, NUSAP1, KCTD19, LYPD6, BRCA1, CSNK1E, E2F7, CKAP5, ZIC2, DBF4, CDKN3, CSPG5, GPD2, SCMH1, DHCR24, CDC42BPA, GMEB1, SDK1, CENPA, UBE2D3, SF1, BRIP1, USP37, ASPM, ZMYM1, RNF149, PABIR2, CDC20, MKI67, RABGAP1L, ZDHHC24, ALMS1, KLF12, RAD51, TBC1D32, ODF2, KIF23, ADGRL3, POLA2, ZFHX3, CARMIL1, MMS22L, ZGRF1, PCDH7, DHFR, PCF11, DEPDC1, DLGAP5, NUP210, RBM23, AMMECR1L, EYA1, DPYSL5, CASP2, PIF1, MAMLD1, H3C12, CENPF, PITPNA, SLC6A9, NAA35, NFIA, PTPN3, ADCY1, ATAD2, SFI1, TNKS2, DSCC1, EXT1, CEP55, FANCI, CCNB2, KNL1, ASF1B, ENOX1, SLIT2, MCM4, GMEB2, RBM27, MSH2, NCAPH, CTSL, CKAP2L, TK1, ST3GAL1, CCNE1, PRR11, TTLL7, DEK, ANKAR, ARL6IP6, DYNC1H1, SRCAP, HELZ, CHAF1B, SYNE2, KLF11, ZBTB10, DOCK1, PCLAF, MED13, ANKRD52, TARBP1, PTGFR, SNRPA, ZNF367, STAG2, TROAP, MAML1, GINS1, BUB3, WDR76, CDC27, DDX11, EIF2S3, INCENP, ESPL1, CASP8AP2, CNTLN, GPHN, FBXO5, CDC6, KIF4A, CENPK, UHRF1, TMEM106C, IMPA1, HP1BP3, MASTL, RBBP8, DTNA, CREB5, ZC4H2, R3HDM2, GINS2, SACK1D, AFF3, E2F2, MCM7, SPIDR, GSK3B, CERCAM, FOXM1, PTTG1, MID1, UBE2O, CHAF1A, TPX2, TACC1, RANGAP1, PIK3C2A, G2E3, PRPS2, BLM, TBX1, SCD5, KIF18B, CENPI, UNG, SKIL, NAP1L1, NUP155, BUB1B, MYO19, ADGRB2, MYC, RB1CC1, E2F1, RPTOR, PASK, NUF2, PARD3B, DTL, UBE2L3, KIF5B, SNX9, TTLL5, KIF11, DGCR8, NASP, PHACTR4, HMMR, PLK1, PANK2, MCM6, CDCA8, CDK1, PLSCR1, FANCA, POLA1, DAB2IP, CLSPN, RPA2, NF1, LTB4R, MYBL2, TP73, ZNF711, SUPT3H, SMC1A, DYNC2H1, AAR2, NHERF1, TTK, NOTCH2, CENPE, KPNA2, PPP1R12B, CCNB1, INTS7, BUB1, MCM2, ZNF483, KRIT1, RTKN, DIAPH3, CCDC15, MYO3A, BARD1, ACACB, ANLN, TSC22D3, CSRP2, ZRANB3, KCNQ5, VPS13B, NISCH, HJURP, ZNF875, PTPN18, CCDC142, RACGAP1, FBXL20, CCNE2, DBF4B, KIF20A, MAGI1, TAF8, MCM3, KIF18A, AURKB, RAD51AP1, PCNX2, CKS2, CDC25C, AKT3, COL27A1, TACC3, ARID1B, MAD1L1, TRIO, RFC2, TONSL, SLC25A16, MCM8, GSE1, SCAPER, ROBO2, JPH1, RRM2, ZNF675, NDC80, PRRC2C, SENP1, DENND1A, TRIM36, NRXN3, CDCA2, POLD3, H2BC12, CRTC2, DUT, SYBU, CNTNAP2, HIVEP1, COL25A1, PAPOLG, UBE2C, RANBP17, INTS14, GPBP1L1, CENPQ, MLXIP, KIF20B, SENP6, PRC1, JPT1, BRD8, ARHGAP11B, RSBN1, TTI1, CMYA5, DNMT1, STC2, PRKDC, GPR137C, INSR, BAZ2A, TANC1, RRM1, DEPDC1B, ECT2, PRDM15, TIPIN, WDHD1, ARHGEF10, GTSE1, SMG9, RGS7, ZFHX4

Column: 41467_2024_50291_MOESM6_ESM.xlsx-Table_S3-Unnamed_4
Genes (908): CRKL, PAK1IP1, VBP1, MAPKAP1, KATNAL1, DIP2B, ZMYND11, SETD1A, PHTF2, CEP83, VAPA, GRB2, RPL7L1, MAGT1, SGMS1, EML6, UBR4, MRPL3, TRMT10A, CBL, SAP30L, PPP1CB, ZNF510, PPIF, TP53I11, MRPL58, LGR5, DDX17, MTMR6, NR2F6, DCP1A, NOP58, HECTD4, WIZ, FBLIM1, NUDT4, TNRC6C, TPM3, PFKL, EHD3, CACNA2D1, SEL1L, MANEA, LRFN3, TTC19, ARID5B, PCIF1, RPF1, ABCD3, ARHGAP26, RNF25, CHD4, FEM1B, DNTTIP2, SOCS6, TENT4B, YWHAE, RAB22A, TRIM8, SMYD5, PCBD1, ZNF621, GTPBP4, TOP1, FSD1L, C9orf78, PSMD3, SDAD1, USP30, MAPK1, HAUS5, HSP90AA1, PPP6C, TRIB1, INTS6L, CNOT4, AP3D1, FANCD2, CDC37L1, ZNF672, CCDC14, MRPL10, SPDL1, SYMPK, KIF3B, ESS2, COASY, BPTF, KHDC4, NUP160, GLT8D2, ZMYND19, MMACHC, CDV3, PSMD7, LYST, VDAC1, PSMA4, PAPOLA, PABPC1, ACTG1, ANKLE2, TET1, SFPQ, CES3, PDCD10, HYCC1, MIEF1, NPM1, ACTB, MBD5, SF3A2, MAPK8IP3, HSPA4, TOPBP1, NPHP4, GDI2, TMEM97, FAM161A, PSMD12, LMNB1, DKC1, KLHL29, VPS72, GUSB, DCAF15, TYMS, KLHL15, SHISA5, ADAR, NFE2L2, HMGB1, MRNIP, TPGS2, C1orf52, POGLUT3, ANO5, SNRNP200, PSMC6, HSP90AB1, CKAP2, GCN1, GNL3L, TMEM44, ATE1, GABPB1, GALNT16, HOMEZ, TAF9B, CIP2A, TMEM259, BRMS1, ZNF239, POLR1F, PPP3CB, ASAP2, PDIA3, ZNF407, ZWINT, RPS6KL1, NBEAL2, CREBRF, GPATCH8, RSL1D1, PKM, TBL2, PSMD14, RC3H1, SLC26A2, UBAP2L, ARHGEF11, PRIM1, TP53BP2, KAT2A, PDIA4, PLCG1, TRIM4, CWC25, ZBTB21, CDKN1B, MPPED2, RFC1, POGZ, OFD1, TOB2, NEK2, BRCA2, RAD9A, ANKRD17, ST3GAL4, PMEPA1, TBL1X, RIF1, ZBED4, PCMTD2, MRPL16, CD2AP, MCU, SUB1, CSNK1A1, SGCB, NCOA6, RABIF, RAD21, TFAM, FBXL3, LZTR1, NCOA2, HNRNPC, NCLN, CENPT, NOP2, ABITRAM, ZC3H4, SLC35E2B, CANX, VASP, CSDE1, SLC6A8, TRIM45, SDF4, ARPC5, TEAD1, KIF2C, WDFY2, C19orf47, POLR1C, ERLIN2, ZC3H11A, CNRIP1, KAT6B, TRAPPC14, UQCR10, GPBP1, PEX11B, THAP12, PUM1, SFXN1, EPN2, RCN2, RNF207, CSNK1G3, SURF4, EBP, UQCRC1, MAT2B, RAB9B, SLC38A2, VAV2, GGCT, TMBIM6, FAM216A, WDR43, G3BP2, NDST1, SIK3, GGA3, PPCDC, PLCD3, SLC25A46, RC3H2, NCAPD3, CDCA5, HAUS1, FAM193B, FBXO30, HMGXB4, MRI1, BNC2, CDK8, NRBF2, FUBP1, INSIG1, OGT, RAB1A, ACSL3, G3BP1, MAN2C1, POM121, HTATSF1, MTA1, FOXRED2, HDGFL2, KDSR, ANKRD18A, EFHC1, GOT1, DHX15, GTPBP2, ZNF527, RETSAT, LAMA3, PARP1, VOPP1, ITPK1, RBM39, SNRK, MLLT10, ENO1, SLC22A17, SPG11, TERF2, ZNF706, NUP205, ZHX2, TMEM138, RASAL2, PNN, NCOR2, NDUFAF4, CDK16, TTC1, PRPS1, AKIRIN2, MMP16, SRGAP3, SCARB2, RNPS1, LBR, PTPRA, HACD3, ZNF652, KIF26B, SCARA3, SOX6, SETX, RPS6KC1, TSPAN6, DPH3, CHTOP, ZBTB7A, L2HGDH, GOLGA8A, SLC25A37, ARIH1, PSMC2, RBL1, CAMSAP2, LIMA1, RBM19, RBCK1, DPF2, NHSL3, PLCH1, ZNF724, USP10, MFN2, GOSR1, RAB12, ACIN1, ARID2, DDX56, KLHDC2, KDM4B, CBS, MAPKAPK2, CACNA1B, RBM26, ARPC5L, GPR155, AKAP12, SLC66A1, CCDC59, LAMP1, ANKRD40, ZDHHC18, RYBP, DDX21, ZBTB26, PPAT, TRUB1, RAB7A, PKNOX1, AGAP1, STT3A, LYPLA1, SH3PXD2A, ARFGAP1, ENTREP3, HDAC4, SREK1IP1, PBX3, TAF5L, DAG1, SRSF6, TNPO2, CEBPZ, TSPAN3, XRCC6, PRR12, MEN1, EN2, NIBAN2, CRACR2A, FARSA, FRAS1, HDLBP, HMGB2, DCAF1, CCNA2, NRIP1, APBB3, MTFR2, FERMT2, LTV1, USP47, TAF12, ZNF583, HNRNPUL1, RNF114, RAD54L, PAFAH2, AMOTL1, CBLL1, YWHAZ, YWHAG, GANAB, CSNK1G2, MRPL44, DNAJB6, CDC7, YWHAB, MXD3, CBX1, DGKE, NUAK1, ZNF24, SPTAN1, ERCC6L2, DHX9, AKAP13, FAM219B, USP54, ZC3H7A, SKA1, ANGEL1, BBS10, ADAM22, SKP2, XRCC5, SNAPC1, CLPX, CARS2, MTX2, USP49, CBX3, BCLAF1, HSP90B1, WSB1, DYNC1LI1, BCL7B, NPTN, STXBP1, MLST8, CCT2, NEIL1, SPICE1, SLC24A1, SUGP2, AKIRIN1, DDX46, HNRNPM, UPF1, CUX1, PSMC3IP, LRRC20, NCAPG, CCNC, ATP1A1, DELE1, RMI2, ICMT, TRMU, SVIP, WNK1, ATXN2L, NOL8, MDM4, LDLR, SLC20A1, GRSF1, UCK1, BAG3, TLE3, UBR7, TRIR, UGCG, RB1, GAPDH, PCSK7, HNRNPK, UFD1, ATP7B, RAB39A, DDX10, INVS, YES1, RMI1, ATP5F1C, TM9SF4, HDAC2, H2BC5, SLC25A5, MEX3C, TUBA1C, ATF4, FUCA1, SZT2, TMEM94, SUPT16H, ERN1, HUWE1, CCT5, MTFR1, VGLL3, H2AC6, GNB1L, SHROOM1, QKI, GLO1, RRP1B, SETD1B, ARID1A, PIMREG, GFOD2, VANGL1, MLLT6, SINHCAF, ITPKC, DAAM1, PLRG1, NUFIP2, ZNF260, SLK, CLK2, HNRNPU, FZR1, HIBCH, KRI1, COLGALT1, BTN2A1, ATXN7L1, CDC25B, NXF1, TMTC1, CCNL2, EXOC7, CFAP44, KAT6A, FOXP1, ASH1L, POLR2A, TANC2, SFMBT2, SLC29A1, POC5, KDM5B, AKAP8, KDM3B, PIGL, NAXE, MAP2K7, PDP1, UBALD2, CSNK1D, EIF3H, SLC1A5, LENG8, MSL2, ZFYVE26, TXNL1, MED10, RPL4, KLC2, LSG1, CYB5A, GNL2, MYDGF, ZNF850, CLASRP, E2F4, PEAK1, KIAA0586, EHD4, ZNF280C, PCED1A, JUP, EP300, C12orf76, USP1, SERTAD2, UNK, CILK1, PRMT2IP, DONSON, PTPN23, PHAX, ACYP1, ELOVL2, GNAS, WBP11, TCAF1, EIF4G2, WASL, ZNF577, ANP32B, TUG1, DYNLL1, POLQ, ZNF317, VASH2, CRK, POLR3H, PTPRS, SUN2, CALU, ORC6, STAU1, BRAF, MAP3K5, CKS1B, SPC25, KLHL11, SRRM1, STIP1, AMD1, MAGED1, SEC62, CAMLG, CDC25A, TAB2, CHEK1, RNF11, SFXN5, CAPRIN1, FIGN, ZNF432, PCMT1, PRKCSH, METTL1, CSNK2A1, KDELR3, SIRPA, NFX1, MGAT5, AHI1, H2BC11, NOP10, POLR3D, NDOR1, ZNF362, TSLIG3B, MORF4L2, DAPK1, PSMD8, THEM6, RETREG2, ANKRD36C, GCH1, PPP1R9A, POLR3B, KMT2C, SNAI2, ILF2, RPN2, RNF146, EIF3J, FHIP1A, NRBP1, UBTF, CDT1, YTHDF2, KARS1, AFF4, KPNA4, DDX6, HCFC1, CALR, UBE2T, ZC3HAV1, GLIS3, ARHGAP21, GINS3, LARP1, DDX41, TIMELESS, PIP4K2B, ANKRD36, GIN1, ZFAND5, ZNF703, CDR2, VCP, SEC23IP, NPAT, DEPTOR, WDR90, ATPAF2, HSPH1, APEX2, RFC3, ENDOD1, EMP2, ZNF318, TP53, FUS, RAB11B, ATP13A1, RBSN, UBE3B, CEP104, ATP1B1, GTF2A1, NOB1, TMEM50A, PCOLCE2, INTU, MAP2K4, STK17B, GTF2IRD1, RPAP3, CDCA7, SAP30, MNS1, IPO5, ZNF566, ZIC5, FAM110B, NUS1, DYNLRB1, LDHB, DEGS1, PKN3, KLF3, SIVA1, SREK1, RAB29, RBBP6, SSRP1, IREB2, UBFD1, GATAD2B, FBXO28, SERP1, ARCN1, ERICH5, KCTD9, ARGLU1, RFC4, HMGN5, PPP2R5D, TIMM22, SATB2, S100PBP, LSM10, CIAO1, GTF3C2, RBM33, CMIP, SIPA1L3, TM9SF3, DUSP11, ZNF620, APP, NTHL1, HSPA5, H2BC15, MRTFB, SUPT7L, INO80, XRCC3, LRRC59, CNOT9, LRRTM4, CACHD1, FLAD1, CERS2, NEO1, SHTN1, EXOG, PIN1, GAPVD1, NET1, TFG, EVL, TTF2, CTDSPL, CDC42EP1, VTA1, SLBP, RTN4, NAA30, EZH2, ADAMTS13, RAD23B, GTPBP3, AEN, NUP153, NEIL3, RPN1, FOXN3, PGAP1, GRHL1, ATRAID, KMT2D, SMNDC1, PLXNA1, SMURF2, PTEN, ULK1, ZNFX1, GIPC1, ASXL3, CPNE8, PPIL2, YLPM1, CSE1L, SNX2, DCAF16, RFWD3, GOLGA2, TMTC2, SLC1A4, NR6A1, CEP350, SLF1, P4HB, FHOD3, AP2S1, C6orf62, KIAA1671, ZBTB2, TFDP1, RAB14, DNAH1, SEMA6A, TNPO1, PTMA, RNF6, EIF3A, EBF3, ESCO2, CCDC50, WDR62, SLC25A4, TARS2, LUC7L3, RABL6, DOT1L, GDF11, CCNI, EXOSC9, DCLRE1B, ZNF614, SSR3, POM121C, COMMD1, NPAS2, UBE2G1, NCOA5, ANXA6, FRS2, TRPS1, SYTL4, TRMT6, SLC9A6, GOLPH3L, SRSF3, TIMMDC1, THG1L, TSC22D2, DHX33, MED13L, WDR91, RETREG1, SRSF11, ARHGAP42, SEC31B, RNF144A, KTN1, HOXD13, ARF1, PAICS, TRIM71, DIS3, N4BP2L2, ECE1, PABPC1L, HOXD11, DIP2C, SIRT1, CCDC117, RNF31, ARFIP1, RAB6A, SP1, CUL3, HNRNPR, VAPB, RIOK1, CTR9, ARPC2, SGCE, MICAL3, TMED2, FAT1, CD276, PIN4

Column: 41467_2024_50291_MOESM7_ESM.xlsx-Table_S4-Supplementary_Data_4_Verified_cell_cycle_related_TF_modules_in_HEK293T_cell_line
Genes (7): FOXM1, MYBL2, TF, E2F1, NFYC, E2F2, KLF11

Column: 41467_2024_50291_MOESM8_ESM.xlsx-Table_S5-Supplementary_Data_5_Candidate_TF-TF_regulatory_relationships_identified_by_LASSO_regression
Genes (5): MYBL2, KLF11, FOXM1, E2F2, E2F1

Column: 41467_2024_50291_MOESM8_ESM.xlsx-Table_S5-Unnamed_1
Genes (38): ZNF875, KLF11, ADNP2, ZNF629, ZNF287, XBP1, ZNF710, TP53, ZNF283, ZNF530, ZNF805, ZNF586, GATA2, SNAPC4, ZNF91, ZNF274, E2F3, ZNF445, ELK4, ZNF296, CUX1, E2F2, YY1, ZNF273, TEAD3, EBF4, KLF5, PITX1, MYBL2, TF, NR4A2, ZNF594, HEY1, ZNF527, ZNF367, ZNF75A, ZNF519, E2F1

Column: 41467_2024_50291_MOESM10_ESM.xlsx-Table_S7-Supplementary_Data_7_Module_assignment_for_Type_I_and_II_DEGs
Genes (2003): MCM4, MX1, TUSC3, RAB8B, CSTF2, TSPAN14, PSAP, SPON2, PLA2G4C, CLSPN, AFG1L, EMILIN2, ZBTB21, AKAP13, RBM33, NT5DC3, CHSY3, POLR2E, SLC22A15, COLGALT1, CASK, PIAS3, TPM4, WDR27, ZYX, MAP4K2, YAE1, ERAP1, STAT1, CNOT1, PRKAB2, EGFR, CTNND2, COL5A1, BCAR1, RPS12, TSPAN5, CDA, POLD1, CCT2, ASL, SAMD3, GLS, DDX56, S100A16, VAV2, GSDMD, NR1H3, R3HDM2, BICC1, RTN3, SNX27, TTC7B, XAF1, PSMB1, RANBP10, LPGAT1, KDM7A, CENPK, DAAM2, DIAPH3, ANXA5, TTC29, CALU, RPS20, SWT1, CACNA1C, IDH3G, SAMD9, MTDH, TMEM200A, RPSA, PARD3B, PCNA, TGM2, MIDN, HSP90AB1, SPRY4, EHMT1, DPP9, MYBBP1A, GJC1, CCDC174, RSPH3, SLC10A7, SLC35D4, CAPRIN1, ATP2B4, TBPL1, MAP7D3, HMBS, VPS39, MED13L, PARP2, COTL1, NMNAT2, ALPK2, CSMD1, TPR, GNL3, ANTXR2, ANAPC16, MRPL18, VEGFC, EPSTI1, CCNL1, SIGLEC15, EFNA5, PARD6B, ANKRD10, AKR1B1, DYNC1LI1, TBC1D19, UBE2Q1, SETD1B, ENPP1, DBN1, SENP2, NINJ1, PACS2, RPN1, DCP1B, PRKCD, CPNE4, DDX10, CD44, BCL9L, SGCG, CST3, ASCC3, GDE1, SSBP3, DHX58, TTC21B, MKI67, LPAR1, TMEM161B, ZNF789, HSPA4L, STAU2, ITGB5, EXOC6B, SMARCB1, EPS15L1, TNFRSF1B, PXN, MYO10, CFAP61, CHMP4B, UBAP2L, ABHD5, FBXO22, SEMA3C, THRA, HLCS, CDC42EP3, PDXDC1, AGPAT5, ANPEP, TRIM55, BMP1, C3orf38, FHL3, PNPLA3, TIGAR, SLC35D1, POLN, DESI2, SH3BGRL, YBX1, RGL1, RBM25, HAX1, SLITRK5, SRPX2, P4HA1, NF2, ANKRD36C, LRRC41, DESI1, LGALS8, CALM3, QTRT1, ARHGEF3, SLC9D1, GGA1, EXTL2, TAF13, CCDC90B, LAMTOR3, HSPA5, EPB41L3, EPS15, HDAC9, ATP2C1, ZNF302, COQ10B, CD58, EHD2, CA13, TPM3, SACS, ANKAR, WBP11, ADAMTS4, MAML2, ZMAT1, PCNP, ATF3, LIMCH1, TPM1, APCDD1L, SLC6A15, PXDN, PDE4B, HELQ, MSR1, ARSJ, SENP6, LDLRAD2, OSBPL2, COXFA4L2, GOSR1, NOTCH2, ACACA, ACTG1, DYRK3, UCHL1, LSMEM1, MGLL, AZI2, CD63, CORO1C, CCDC34, GOLT1B, HERC6, CDX2, MPP3, POLQ, TBC1D9, INPP1, BTBD7, OGDH, BCL2L1, TUBG1, LDB3, COL4A1, TSG101, SERBP1, AFF4, OGT, VPS16, ABCD3, HSPA9, SFMBT2, COBL, KYAT1, TRAF5, PLOD1, SRGN, SHLD2, FBN1, SPATA18, ERLIN1, SLC31A1, TTC39A, HYOU1, FHIP1A, NHSL1, STARD9, TAF15, SERTAD2, PTER, MOV10L1, SUCLG2, PICALM, DOCK3, MAML3, SUB1, BLK, PMAIP1, CAMKMT, STXBP6, RSPO4, TRPM7, SANBR, TRIM4, FTH1, RPL13A, ZFYVE26, SERTAD1, PATL1, FBLIM1, ARHGEF10L, ADGRF4, NIBAN1, CREBRF, SPTBN1, GAB2, SCFD2, TRIM58, NCOA6, ATG4C, CD160, MID1, ASB1, AAK1, BACE1, TXNDC12, TNK2, DPYSL2, MYO6, TICRR, RNF145, RBMS2, MAPK12, FGF18, GLIPR2, DDR2, YIF1B, TMEM41B, MUC12, SAMD9L, PEAK1, YARS1, NHERF2, CDC45, ATG14, FBXO38, CTR9, WDR5, ZFAND5, ARHGAP26, SMURF2, HDLBP, POLR3C, RAP1GAP, KIAA1549L, KLHL28, CCNI, PSME2, COL3A1, MAX, CASP5, PGAP1, MRPS27, COL1A1, ZNF622, CCDC28B, HSP90AA1, RUNX1, ANKRD36, GADD45A, MAPRE3, LRP8, AKR1C2, ZEB1, UGGT1, EDF1, NAA25, MFSD1, ARHGEF1, CTH, TSHZ1, RAP1GDS1, RNF4, FAP, ANGPTL4, SLC35H1, FAM135A, SLC39A13, GPRC5A, EXT1, SYNE1, WEE1, ANKRD28, SPIN3, RPL14, PLPP1, WDFY2, METTL5, PTAR1, TSLIG3A, ANXA4, ARL8A, CAV1, TMEM171, APOO, MAP1LC3B, GBA1, BCAP29, ABCC10, BRD4, LIN52, PGM3, CHM, PEG10, RPL5, PTPRB, MOK, CD55, PABPC1L, NRBP1, HK1, NCOA4, IGF2R, CCNG2, ZMYM5, ADARB1, TENM1, ASAP1, ANKRD1, PRDX5, DUSP16, HM13, CDKN1A, CEP70, RAD23B, CTNNAL1, BCL2L11, TBX3, CLMB, KPNB1, WDR62, RYBP, FIS1, SLC6A6, TBC1D4, GPR108, LAMA5, P3H4, DDX17, TUBE1, CEP350, CLTA, PAK1IP1, SLC16A4, LETM1, TRIM28, GLB1, PPP2R5D, ARHGAP22, FANCD2, PSAT1, PYROXD1, THSD7A, WNT5A, FOXP2, RBFOX2, OSGIN1, DLGAP4, PPP6R3, ARHGAP21, ERGIC3, CDC42BPB, MXRA7, SNX8, GDAP2, MLEC, PPARGC1B, PRPSAP1, APLF, SCPEP1, MED15, SCYL3, SLC49A4, TGOLN2, ARK2N, F2R, TAF9B, IFI44, SCN3A, BPGM, ARHGAP10, FGF5, FOSL2, BLTP3A, CSGALNACT2, NFKB1, CAD, GCNT3, PGK1, CSTA, ZNF618, ZNFX1, PHKB, SRSF4, MFAP2, GATAD1, MDM2, APLP2, MICU1, RUNX2, AXL, NT5DC2, IDUA, TBCEL, CAMK4, RBM20, SPPL3, MIPOL1, EXT2, PYGB, MECP2, BLOC1S2, UBE2D3, FLNA, EFHD2, ETFDH, CIT, PMM2, UROS, PBX1, TMEM263, PCED1A, CLEC16A, WDSUB1, OCIAD2, SH3TC2, SCARB1, SLC2A13, ATP1A1, SLC13A5, ABCA6, CCN1, WNK4, CDH2, FMNL2, ARIH1, TRPC4, SUPT6H, LIN7A, DOCK10, SEC62, GFM2, PSMD8, LMNA, ATP6V1B2, SLFN12, GTF2A1, PTPRS, GALNT2, LGALS1, CHPF2, UTP4, NID1, TMEM230, PAPPA2, GHITM, MAGI3, IQCB1, FASN, SEMA3A, EFHC1, ADAMTS12, ZNF773, NT5E, GDAP1L1, SINHCAF, ETF1, SNRNP40, E2F7, MED31, PNPLA8, CHAF1A, PTPN18, PPRC1, RSU1, SEMA7A, KCNMA1, MAP7D1, PREX1, ATOH8, ABHD4, NCLN, DDOST, TIAM2, SMG1, TFEC, INSC, TMPRSS11E, SMARCC1, TBC1D15, MORF4L2, CNN2, LOXL3, PPP6C, ZNF641, DST, CALR, MEAK7, SLC19A2, ABCA1, SNAP23, CENPT, TUBGCP2, BCAP31, GRIN2C, RNF19A, CREB3, MGAT5, COL6A1, TMEM116, ADIPOR1, KARS1, TNRC18, MPP2, CDC5L, MPZL1, TRAPPC10, SEC22B, MAPKAPK3, EXOC1, NFE2L1, SIM2, SEMA6C, NDUFB4, CXCL8, CCND2, COL13A1, ITM2B, VGLL3, RAP1B, GNS, POLR2A, CBS, GPATCH2L, SPIRE1, TM4SF1, CSF1, HELLS, H2AC6, MGAT5B, CREB3L1, NDUFB2, EXOSC8, TET2, SLIT3, SNX4, RSL24D1, MYOF, ZKSCAN5, ITGA11, PUM3, PCDH15, CCDC122, PNRC1, HDAC5, GULP1, C1orf21, CYP2R1, RAP2C, PGD, GAPDH, C5AR1, GLRB, CDH24, MTMR2, ELK3, KCNG1, RRP12, GTPBP4, BUB1, TNC, PKM, RHBDD2, FAM120A, CASP4, CANX, AMMECR1L, P4HTM, IPO5, BDP1, PLEC, KDM3A, C10orf88, DACH1, ADAM17, PTPRG, HMGN3, TIRAP, KLF7, ATP5PB, HBEGF, WDR4, ARHGEF17, GCC2, PHF14, DIS3, GMPR2, ETV5, STC1, RBFOX3, TRAM2, PFAS, GSKIP, SREBF1, HSPG2, SLC25A36, WIPI2, NT5DC1, MOCOS, ATM, BICRAL, HERC4, CCT3, FERMT2, THEMIS2, TAMM41, KCNN4, KLHL5, CFAP36, KIF5B, SLC6A9, NPFFR2, PRPF19, HTRA1, JCAD, APOL3, EBI3, METTL6, SLIT2, ARHGEF11, EIF3I, SNX19, PEAR1, LMNB2, APMAP, GSAP, PRMT5, LAMP2, ACO1, SQSTM1, STT3B, SPTLC2, ATP8A1, FCHSD2, ATRNL1, CSRP2, RPL27A, DDAH1, RPS6KA2, PLEKHH2, YBX3, FAT1, RAB31, YIPF5, ARHGDIB, LARP4, CYB5R3, BMPER, CTSO, CERKL, HIP1, ZNF292, ST3GAL6, ZNF37A, D2HGDH, IQCN, RUFY3, MBD4, GNB3, SLC7A5, VDAC1, COLEC12, ADAMTS6, GRAMD1B, DYRK1A, GYS1, F3, ALOXE3, POFUT4, IGF2BP2, TGFBI, PLK3, FMNL3, SYDE1, SUPT7L, AKAP1, UPF3A, BPTF, TCF4, ABCF2, CPNE7, PARP10, JAM3, CARS2, TAF9, ITGA3, SAT1, SOS2, GUCY1A2, LOXL4, TET1, STIM1, PIGT, IFI27, CACNA1A, CNNM4, FRMD8, RPS6, TKT, TBL3, SLC16A9, APP, SLFN5, RPS3, TENT2, ODF2, ANLN, SLX9, TRAPPC1, PLEKHA5, RABEPK, RRM2B, SYNPO, TERT, BZW2, FUCA1, ITM2C, PYHIN1, SLC7A11, CDH13, TXNIP, FCHO2, OSBPL9, RNF115, EFCAB13, CABYR, RBM22, LRRC49, ABHD3, BCAS3, DNTTIP2, SGIP1, FRMD6, GSN, LRRC37A3, POLH, BBS7, BRPF1, PDCD11, CYLD, GTPBP2, GOT1, SH3D19, SERPINE1, TBX18, SEC61A1, NRK, CRIM1, KIF9, FRMD4A, FAM167A, FSCN1, CHD4, SLC13A3, PARD3, ATXN2L, HIF1A, AGAP3, FBXO42, NFE2L2, SLC28A3, INPP5D, AKNA, BBX, UBB, PSMD11, TXLNA, COPG1, TCP11L1, CD276, RHEB, PTBP2, GARIN1A, ING3, TMEM59, TCF7L2, CNOT8, CD83, TRERF1, TTC1, LOXL2, FSTL1, SOCS5, AGAP1, THAP6, DCBLD2, NLRC4, IFRD1, TNIP1, TRAPPC9, GTF2F2, CDC37, LPCAT4, ARG2, AEBP2, DNAI3, BTG2, MRNIP, KRCC1, KANK1, POLR2M, ZBTB4, ACSL4, LMO7, TNFRSF10D, NFIC, CLDN11, FSIP2, PAPPA, SPRED1, M6PR, PTPRD, CTPS1, MCM5, WDR53, CLUH, GPM6A, GPR176, KCNJ6, ARHGEF28, CALCOCO2, FDXR, TMED3, CERS6, WARS2, LAPTM4A, SMPDL3B, PLSCR1, CLDN1, SLC38A1, FRMD3, CHMP5, CTNS, TRPC1, PSMD7, GRB10, VPS8, FAF1, OSCAR, ARF1, CHRM3, CCND1, HMBOX1, PAM, PRR5L, NRP2, DDB2, PLEKHA2, ZBTB43, ROBO1, ATP5F1E, ATG5, CTDSP2, SLCO2B1, ARF4, SNX16, ITPR3, ACOT7, GALNT5, POF1B, INF2, HPCAL1, EMP1, RPS13, VPS36, FAM53C, CD47, PTGS2, GLI2, PHLPP1, INKA2, THBS2, SSBP1, DMXL2, TMTC4, EMC7, TULP4, PSMG4, CALD1, CLGN, RAP1GAP2, DCHS2, ITPRID2, ANKFN1, ZMYND8, SPX, NDUFAF4, DRAM1, ZHX3, SDK1, EIF4G3, KLF5, BCCIP, PDAP1, EMP3, SLC12A6, CXXC5, MTSS2, MCC, SFPQ, PCM1, IRS1, TUG1, UNC50, COPA, CAMTA1, BRAF, BANF1, WNK1, HEG1, FBL, LMTK2, TTC39C, OSMR, EFHD1, ME2, HSP90B1, GEM, TMEM106B, ITGA4, OTUD5, TMEM50A, H2BC5, NUCLEOLIN, DPP3, YME1L1, ADAM32, TGFBR2, RBM47, VPS13B, ANKRD27, ANKRD22, R3HCC1L, COXFA4, FTL, AHNAK, SPTA1, SF3A1, USP13, NAA16, SMC6, LRP1B, NCSTN, LMO4, PRRC2B, LUC7L3, FRY, NCOR2, TMBIM6, HSPA13, RPLP2, GLIS1, THSD4, GFPT1, F8, ADGRL2, SLC20A1, DYNLT1, ANXA6, NTN4, HPS1, RPL22, MYLIP, CAPN2, CRISP3, TNFRSF9, AASS, ITGAV, CPEB4, TCP1, LRCH2, USP19, DAD1, TPI1, SYVN1, IFT122, PPP4R3B, TTYH3, MDN1, LCP2, NPIPB5, DDIT3, NBAS, DHX8, CCAR2, ANXA2, FYRD1, RPRD1B, PACS1, PCDH9, SPART, SV2A, TMEM131, MCAM, TPP1, PLAUR, NRG4, CLCN3, RAB7A, COL5A2, NEDD4L, HIVEP3, PEA15, ULK1, CEMIP2, SASH1, SPARC, HS3ST3A1, PLCB4, ZNHIT6, MYBPC2, ARSD, NGLY1, MPRIP, FMN1, CSNK2A2, KIAA0040, RPL35, LAMB1, GABARAPL1, MAN2B1, RGS10, ADAMTS9, SRSF6, PSD3, SLFN11, GRIN2B, GFPT2, BCAR3, NDST1, VPS50, KLF6, ZMIZ1, ACTR3, STEAP3, C22orf23, SH3BGR, ITIH5, URI1, PELI1, MAP2, ZNF462, AKAP12, ZNF148, DNAH5, PDIA5, DGKG, ZSCAN29, TLN2, EDA2R, BUB3, MRTFA, PTPDC1, SLAMF7, ACLY, PPM1B, GYG1, CTSS, TMEM120B, ZRANB1, HIBADH, ALPK1, PDCD10, EVC2, KLHL2, CENPF, LTBP3, IL1B, ZC3H12C, HLA-A, CCSAP, VAC14, TIPRL, MAGI2, DCLK2, KSR2, STK39, ULBP1, ELL2, KDM4B, CRKL, ARHGAP45, RPL23A, ITGA10, FILIP1, HDHD5, SYNCRIP, PARG, ADAT2, VRK1, CYSTM1, KIRREL1, PPIP5K1, PHYH, SEC31A, RRP7A, KIF18A, EP400, RAD54L2, WHRN, PAQR3, VCAN, MTCL1, CPNE8, AFF3, MTHFD2, CNIH4, AHCYL1, TGFBR1, SRGAP1, POLR3B, UGCG, FBXO32, MYO1E, STRIP2, TDP2, SESN2, JPT1, CDK14, FLNC, RALGPS2, LARP6, RPN2, TMEM63B, TM7SF3, EIF2B3, IL23R, JAG1, SLC12A2, ENSA, CAPN5, FBXO28, B2M, NAA15, ARSB, R3HDM1, VOPP1, OTOGL, CRISPLD2, ILF3, TRIML2, ELOVL7, NPAS2, SNRPB2, ITPR1, CAMK1G, LPP, JAK1, ST6GALNAC4, CALCOCO1, SLC41A1, DGAT2, HPS4, IFITM2, MUC4, CCDC22, SEL1L, ABI3, SSR3, HERPUD2, MAP3K5, SELENOW, SLC17A9, ASNS, SPOCD1, HSPD1, N4BP2L2, PLIN2, FKBP10, TULP3, IL7R, IGBP1, MTPN, FLRT2, ARHGAP18, PFKFB3, STRAP, GCH1, GLO1, ACTB, GNB1, NCBP1, HERPUD1, TCIRG1, CABLES2, CSTB, FADS2, MXD1, EGR1, IFI44L, TSPO, CEP72, XPC, NCOA7, HYAL1, DDX60, GTF2H1, PRNP, PLXNB2, DOP1A, DLC1, CDK13, TERF2IP, LIPG, GEMIN5, ENG, AKR1C1, SLC2A1, ELAC2, CSRNP2, YWHAE, JARID2, TMEM67, WDR43, PSMC4, DYNC1I2, DDX31, ZFAND3, RPS5, ENC1, SEC23IP, LAMP1, SNAPC3, ARHGAP29, RYK, CCDC92, MYH15, RAC2, KMT5A, RPL34, TOP1, SGK1, DYNC1H1, EZH2, SCML1, CEP170, MOGS, TNPO2, OXR1, GOLGB1, SBDS, DCLK3, PDZD2, PPM1A, ERMP1, TAF1D, RPS27L, PTTG1IP, SRSF11, SLC4A7, ROBO4, RPL27, SERPINI1, H2AZ2, GCLM, SLC4A4, SHC1, NPIPB4, ZNF638, FAM13A, BSG, ILF2, ATAD2B, ST3GAL4, GET3, PFDN2, PATJ, ESM1, PPWD1, NR2F2, TLN1, PCF11, SLCO5A1, PREPL, MICAL3, VAMP3, TMEM184C, CCBE1, NFYC, PTCH1, ACTL6A, PIK3C2A, SLC9A9, CBLB, COL4A2, LGALS3, NIPSNAP1, RBM42, SLC19A1, DNAAF5, PIR, EEF2, PHLDB1, RMND5A, SIPA1L3, NCOA3, PIK3CD, HSPBAP1, CAP1, RNASEL, DNAJC21, KDM6B, MYO19, GTF2B, ABCC9, UCK2, FN1, ZXDC, SLC4A8, MYO1D, YWHAQ, VIM, ZC3H7B, EPN2, PSMC5, COL8A1, MAMLD1, NID2, TRPV2, ZNF502, DOCK5, RASGRP3, ERFE, EIF3G, HECTD2, MLKL, PTCHD4, EIF3A, ARL6IP5, PLPP3, UBR2, CHMP2A, TRANK1, UXT, LIMK2, ARMC2, ARHGEF38, AMOTL2, NAV1, NOP58, RPL6, ATAD3B, ANKRD36B, NCKAP1, ERGIC1, LACC1, XXYLT1, COL4A6, RAPH1, PECR, MSI2, GALNT10, ABCC1, TRPM3, PRR16, IL32, ARL8B, EEA1, MOB3A, MBD1, PRDX1, MCUB, SYT1, ATF6, PIP4K2A, RPS24, ARAP2, NPHP3, NDFIP2, TMEM71, MYPN, MAB21L3, SARAF, TPST2, RIPK1, GDI2, SDCBP, SMAP2, FAM110B, PTP4A1, ACTN4, NAA38, SERINC3, PDCD2L, NFKB2, KLHL29, RPL12, SRM, RYR2, SYNJ2, SLC3A1, SSB, SCAF8, ARID5B, HMGA2, CYBA, SMAP1, PDGFRB, SESN1, SLC25A37, MMP16, COX7A2, MMS19, RHOA, NAV2, SFXN4, LTBP2, SECISBP2L, NEK6, RIMS2, MYEOV, NTMT1, PEMT, RGS16, TNFRSF21, POLRMT, ARPC2, RPS14, CD82, KCNQ5, VNN1, MROH1, SRPRA, GPI, ADGRG1, TSLP, PRKDC, FAM171B, AK9, SDF4, SARDH, C3, RPE, CLDND1, PDHX, AP5M1, ENDOD1, SLC22A5, PLEKHG5, EBPL, COL4A5, PLAT, CUL3, CTNNA1, PPFIBP1, MMP2, CTNNB1, GRIK2, PLAC8, NOLC1, ERCC2, ZEB2, CACNA2D4, CEBPG, RPL11, HMGA1, LAMB3, PTK7, STARD3NL, BLZF1, FANCA, ITPR2, UBLCP1, LAMC1, SYNRG, ADNP2, DTX3L, POLR1B, TNKS2, MYL12A, RELB, ZNF441, RAB2A, KATNAL1, NETO2, ELOVL5, TFDP2, KITLG, XBP1, TIMP2, NRXN2, GDF15, NFE2L3, KANSL1L, SMS, MCTP1, UNC5B, MR1, SCAF11, TYMS, GNAI3, SUGP2, ARHGAP5, RFPL4AL1, OAF, HIGD1A, PLIN3, PRKCA, EIF3B, PFKL, SNX1, ENTPD4, ABLIM1, CDK6, CMKLR2, DDX24, CHRNB1, MYBL2, SLC35E4, TCEA1, SORL1, CHD2, DUSP11, NEIL1, WDHD1, USP9Y, ERN1, NCOA1, ZSWIM4, RABGAP1, FRMD5, CYP4F3, VPS45, BCHE, GOLPH3L, HIVEP2, EIF5, CCND3, MEIS3, DVL2, NAAA, FAS, HLA-G, CRIPT, MMP14, DOT1L, IL2RB, LUZP2, SLC16A7, TRIB3, SNX2, LHFPL6, NRF1, TMEM127, PAMR1, DNAJC1, ADAMTSL1, SLC35F5, SKIC8, STAT2, PARP14, GRID2, ANKRD17, ZNF212, CEP120, FAM120AOS, BNIP3L, ZNF736, ETFA, PTEN, MAP4K4, HBP1, ESYT3, H6PD, PPP1R2, TXNRD1, DDX46, POC5, LTBP1, RBBP6, MUC16, MEIS1, SLC9A1, ENTPD7, TLE4, HSPA8, TNFRSF10B, ANKRA2, RPS6KA3, NBEAL2, CLMP, GPD2, U2AF1, UBXN8, CLK1, AEN, COL21A1, PCGF5, ASIC1, TSPAN4, RIN2, C1RL, TRAK2, FAM107B, STAP1, TRPM4, NUB1, TSC1, ATP6V1C1, LAYN, TREM1, FEZ2, MYO5A, RHOC, MEF2D, ADAMTS2, VPS72, DKK1, TJAP1, MTTP, EGLN1, RNF19B, PARP9, SNX3, VPS13D, KLF3, AP1M1, KLHL1, TUT4, DHX32, RASA3, BCLAF1, AARS1, TSPYL2, KCNT2, COL1A2, UACA, CDC42EP4, STEAP1B, PTMA, CPPED1, ANGPT1, TNS3, MUC19, PHLDB3, WASF2, OR2W3, UTRN, FAH, LOXL1, TMOD1, RPL22L1, ASS1, NPTN, DOCK4, COL6A6, ASAP2, NEU3, RAB9A, CELF1, UBE2Z, IFI6, P3H3, CFAP70, SMARCA4, MPP7, TUBD1, ALG13, VCL, AMZ1, PLCL1, STAT3, PEX5L, FOSL1, BEGAIN, G3BP1, ADAR, BAX, CDC14A, EAF2, CHEK1, AIFM2, LPCAT1, USH2A, B3GNT2, APOL6, PTPN1, PCSK5, GRN, ZNF211, BLVRB, DHFR, UBE3B, AHDC1, ZMAT3, SFRP1, ASPH, RNF185, SH2B3, PIP4P2, PALLD, OTUD3, RLIG1, CCDC80, DNMT1, PABPC1, ACAP1, ATP5ME, CPM, TBC1D17, PPCDC, MYEF2, UBXN4, OGA, TESK2, ANP32B, PPM1H, CPS1, DNMBP, LRPAP1, CLTCL1, BMPR2, PHC2, PDLIM7, TPM2, ZFYVE1, MAPKBP1, PPP4R3A, FKRP, SLC4A1AP, FMN2, CCDC39, CCDC14, SSR1, MORC4, MEIS2, RBBP5, TOX4, LIMS2, NHP2, APBB2, ARHGAP40, TSNAXIP1, NIBAN2, TFIP11, RAB11FIP2, SLX4, COL12A1, ZNF862, SIAE, PPM1D, MPHOSPH9, USP34, IDH1, RAB38, FGD4, RRBP1, CWC22, INPP4B, HAS2, NOC3L, IST1, CTNNA3, NBPF10, RRAGB, AIM2, PCSK7, IFIH1, LASP1, PRMT1, XRCC5, SERPINB8, DNAJA1, TMEM47, SPATA6L, NRP1, ATRX, TMOD3, CCT7, ATP1B3, NRXN3, LDHA, GREM1, GPX3, EBNA1BP2, CC2D1B, CNRIP1, ZFC3H1, IL20RB, CLIP4, TWIST2, TOLLIP, CAPZB, DOK5, PFKFB4, NRBF2, SSH2, YPEL5, CREB3L2, IARS1, KAT6A, LCMT1, CLSTN1, BIVM, FERMT1, PTPRN2, SEL1L3, ZNF24, ADCY2, SMPD1, ADISSP, DENND5A, NLRC5, AGTPBP1, PNPLA7, TRIM38, HEXB, MYH9, OPTN, KRIT1, CREG1, COL6A2, CTNND1, TNKS, MICALL2, MLPH, TFG, PHACTR1, GOLGA7, CPE, RAB32, FHIP1B, TOM1, CDC42EP2, LDLR, PARVB, EXOSC1, KIF1C, DNER, ISCU, UBA7, ZSWIM8, GSDME, SCAF1, ENTPD6, MACF1, FAT3, ZFHX3, NECAB1, CITED2, MYO1B, HSDL2, RPL7A, PEPD, CD151, PSMD14, CHAC1, PHGDH, EPHA2, BRIP1, ACER2, ZNF25, FAM20C, HMGCL, PLEKHM2, URB1, SIPA1, NLN, VPS41, ACTN1, SNRNP200, CAVIN1, OTOF, PSG5, SELENON, USP7, SMAD3, DTL, MTA1, FNDC3B, TPX2, NUDC, ARPC5L, ENO1, FIG4, PUDP, PARM1, GCLC, HSPA4, WARS1, COL6A3, NUCB2, FLNB, XRRA1, URAD, MICAL2, HNRNPL, GRIA1, RRAS2, QPCTL, CTDNEP1, GLCE, PTPRK, HNRNPR, TNS2, ATP5F1B, SMTN, CD164, RAB21, BLTP2

Column: 41467_2024_50291_MOESM11_ESM.xlsx-Table_S8-Supplementary_Data_8_TF_hubs_identified_in_OIS
Genes (113): HIF1A, ZSCAN29, FOXM1, STAT2, PRDM1, ZNF485, GTF2B, SP3, GLIS3, ZNF354C, NR1D2, KMT2A, ZNF717, NFAT5, THRA, NPAS2, ELK3, ZHX2, MECOM, E2F4, HMGN3, TFAP4, NR2F2, NFKB2, MYC, PRDM9, HIVEP3, TBP, MAFF, KLF9, NFIL3, RFX7, ZHX3, SNAI2, MXD1, CEBPG, ZNF441, REL, XBP1, TP53, NFIC, KLF10, ZNF483, HSF2, TBX3, GLI2, FOXP2, MBD1, TF, YBX1, TCF4, TFDP1, HBP1, DNMT1, ZBTB7A, ZBTB2, SMAD3, ZNF79, SOX13, NFE2L2, MEIS2, CREB3L2, MEF2A, STAT1, ATF4, ATF6, RELB, STAT3, ETV5, FOSL2, NFE2L1, CDX2, ATF3, HMBOX1, ZNF789, KLF7, ZNF121, ZNF91, ATOH8, FOSL1, ZNF823, RARG, KLF6, NFYC, SREBF1, ZKSCAN1, ZNF774, CREB3L1, BHLHE40, CREB3, EBF3, GLIS1, MEIS1, HMGA1, SRF, ZNF641, CIC, BPTF, EGR1, ZNF460, ZNF710, ZNF594, KLF3, ZNF493, RELA, ELF1, DDIT3, PRDM4, ETS1, HMGA2, RUNX2, PURA, ZNF614

Column: 41467_2024_50291_MOESM12_ESM.xlsx-Table_S9-Supplementary_Data_9_Verified_TF_modules_in_OIS
Genes (26): MYC, TF, ATF4, TFDP1, ATF3, KLF7, TBP, KLF6, GTF2B, NFKB2, ELF1, REL, ETS1, RELA, TCF4, NFE2L2, FOSL2, STAT2, CEBPG, HMGA1, RELB, DDIT3, CREB3, KLF10, MAFF, STAT1

Column: 41467_2024_50291_MOESM13_ESM.xlsx-Table_S10-Supplementary_Data_10_Sequence_of_the_primers_used_for_qRT-PCR
Genes (20): MCM6, RBM45, PUM1, G3BP1, ANLN, NDUFAF6, E2F1, SRF, NRXN3, SREK1, SMG9, METTL1, CENPE, ANXA2, HEY1, AGAP1, CBX1, ACTB, RPL37A, ATP5PB

Column: 41467_2024_50291_MOESM17_ESM.xlsx-Supplementary_figure_13-Unspliced_RNA
Genes (8): CBX1, METTL1, NDUFAF6, ANXA2, RBM45, AGAP1, RPL37A, SREK1
